Paper: PMC7225364
Source: Rummagene, which extracts columns of genes from supplementary tables. Genes are given as human symbols even where the study used another organism, and not in the table's order.

Column: Table_1.XLSX-Suppl_Table_S1-Supplementary_Table_S1_RNA_sensor_and_signaling_genes_of_the_Malayan_pangolin_Manis_javanica
Caption: disruptive mutations and therefore appear to be intact in the Malayan pangolin (M. javanica) (**Table S1**)  Click here for additional data file
Genes (12): IFIH1, MAVS, MLKL, OAS2, RIGI, RIPK3, RNASEL, SKIC2, TLR3, TLR7, TLR8, ZBP1

Column: Table_1.XLSX-Suppl_Table_S3-Supplementary_Table_S3_RNA_sensor_genes_of_the_greater_horseshoe_bat_Rhinolophus_ferrumequinum
Caption: disruptive mutations and therefore appear to be intact in the Malayan pangolin (M. javanica) (**Table S1**)  Click here for additional data file
Genes (6): IFIH1, RIGI, TLR3, TLR7, TLR8, ZBP1
